Paper: PMC7325998
Source: Rummagene, which extracts columns of genes from supplementary tables. Genes are given as human symbols even where the study used another organism, and not in the table's order.

Column: Table_1.XLSX-Sheet1-Table_S1
Caption: expression. The volcano plot was shown in Figure 3A and DEGs were shown in **Table S1**  Click here for additional data file
Genes (705): ABCA8 ABCC9 ABCD2 ACP7 ACTBL2 ACTL10 ACTL6B ACY3 ADAM19 ADAM7 ADAMTS4 ADAMTS5 ADAMTS6 ADCY5 ADCY7 ADCYAP1R1 ADGRA2 ADGRE2 ADGRE3 ADGRL3 ADRA1A ADRB3 AHNAK2 AICDA AKAP19 AKR7A3 ALB ALDH1A2 ALDH1L2 AMH ANGPT1 ANGPTL1 ANKRD33B ANO5 AOC3 AOX1 APOB AQP2 ARHGAP20 ARHGAP23 ASPA ASXL3 ATCAY ATP12A ATP2B4 ATP6V0A4 ATRNL1 AVPR1A AZU1 B3GALT2 BHMT2 BMP3 BMP5 BNC2 BTN1A1 C11orf87 C19orf81 C1QL1 C1QTNF7 C3 C3orf70 C7 C8orf88 CA1 CA14 CA6 CABS1 CACHD1 CALHM3 CALML5 CAMK1G CAPN6 CARTPT CASP14 CATSPERD CAV1 CAV2 CCBE1 CCDC178 CCDC27 CCDC78 CCDC80 CCDC83 CCDC85A CCER2 CCL25 CCR4 CCR6 CD5L CDC20B CDH17 CDK5R2 CEACAM16 CELA3A CELA3B CFAP65 CFH CFTR CHAD CHI3L2 CHP2 CHRDL1 CHRNA4 CHRNA7 CHRNB2 CIDEC CLCA2 CLCA4 CLEC17A CLEC18C CLEC4C CLEC6A CLIC6 CLMP CLPSL1 CLVS2 CNPY3-GNMT CNTN1 COL14A1 COL17A1 COL4A4 COL4A6 COL6A3 COL6A5 COL9A1 COL9A2 COLEC10 COX7B2 CP CPA6 CPED1 CPLX2 CPNE6 CPNE7 CR1 CRACD CRYBA2 CRYBA4 CRYGD CSAG1 CSF2RB CSF3 CSRNP3 CST1 CST2 CTRB2 CXCL1 CXCL2 CXCL3 CXCL5 CXCL6 CXCR2 CYP24A1 CYP3A4 CYP3A5 CYP4B1 CYTL1 DAAM2 DBH DCAF12L1 DCC DCHS2 DDR2 DDX4 DEFA5 DEFA6 DGKG DGKK DIO1 DKK1 DKK4 DMBT1 DNASE1L2 DPT DRD1 DSC3 DSG3 DUOX1 DUOX2 DUOXA2 DYDC2 DYTN ECEL1 EDIL3 EDNRA EFEMP1 EMILIN3 EMX2 ENPP3 ENPP6 EPGN EPHA2 EPHA3 EPHB1 EPYC ERAS EREG ESPNL ETV4 EVPLL EVX2 EYA4 F12 FABP5 FAM163A FAM9B FAT2 FAT3 FAT4 FAXDC2 FBN1 FCGR3B FCRL1 FCRL4 FEZF2 FFAR4 FGF10 FGFBP1 FGFR2 FHL5 FILIP1L FLNA FLNC FLRT2 FLRT3 FMO2 FOXF1 FOXG1 FOXI2 FPR2 FREM2 FRMD6 FRMD7 GABRE GABRP GABRQ GALNT5 GALR1 GAPDHS GARIN1B GBX1 GBX2 GCNT4 GCOM1 GDF7 GFRA1 GJA1 GJB4 GLDN GLIS1 GLP1R GLRA3 GNAO1 GNMT GPM6A GPR15 GPR161 GPR174 GPR20 GPR31 GPRASP1 GPRC6A GPX2 GRIA2 GRIA4 GRIN2A GRXCR1 GUCA2A GYS2 H2AC12 H2AC14 H2AC19 H3C11 H4C1 H4C2 HAGHL HAND2 HAPLN1 HAS2 HAS3 HBQ1 HECW1 HEPH HES4 HHIP HIF3A HMCN1 HMGCLL1 HMX3 HOXD1 HOXD10 HOXD12 HOXD13 HP HPR HRH2 HS3ST3A1 HSD11B1 HSD17B13 HTN1 HTR1B HTR1E HTR2C HTR3C IDO2 IGF2 IGSF1 IGSF21 IL13 IL17A IL1B IL22RA2 IL33 IL33R IL6 IL7R INAVA INSL5 INSRR INSYN2B IP6K3 IQSEC3 IRAG1 IRAK3 IRS4 ISM2 ITGA4 ITGA9 ITGB3 ITGB6 ITPRID1 ITPRIPL1 IVL JAKMIP2 JCHAIN JPH4 KANK4 KCNA3 KCNB2 KCNJ15 KCNJ3 KCNMB2 KCNQ5 KCNS2 KCNT2 KCNU1 KIAA0408 KIAA1210 KIRREL1 KISS1R KLHL1 KLHL14 KLHL33 KLHL4 KLK15 KRT13 KRT20 KRT23 KRT4 KRT72 KSR1 KY L1CAM LAMA2 LAX1 LEPR LGI1 LGR6 LGSN LHX5 LIN28B LINGO2 LIPF LIPN LIX1 LKAAEAR1 LMOD1 LONRF3 LPAR1 LRFN2 LRFN5 LRP1B LRRC15 LRRK2 LRTM2 LTF LY6D LY6K LY6L LYVE1 MAGEA12 MAGEC2 MALRD1 MAMDC2 MAMLD1 MAP1A MAS1 MASP1 MCC MCF2 MEIS2 MET METTL24 MFAP5 MIXL1 MLC1 MMP16 MMP26 MMRN1 MPP2 MRGPRE MS4A1 MSRB3 MT4 MUC21 MUC4 MUCL1 MXRA5 MYH11 MYH2 MYLK MYOCD MYOF MYT1 NAV2 NCAM1 NCOA7 NDNF NECAB1 NELL2 NETO1 NHS NHSL2 NICOL1 NID1 NID2 NLGN3 NNAT NOS1 NOS2 NOTUM NR2E1 NR4A3 NRG1 NRG2 NRK NRXN1 NT5E NTN1 NTRK2 NTRK3 NUDT8 NUGGC NUTM2F NXPH1 NYNRIN OBP2A OBP2B OCA2 OGN OLFM4 OLFML1 OR2B6 OR7A5 OR8G5 OVCH2 P2RX1 P2RY10 P2RY12 PADI3 PAGE2B PAK3 PAK5 PANX3 PATE1 PATE4 PCDH10 PCDH18 PCDH7 PCDH8 PCDH9 PCP4L1 PCSK1N PCYT1B PDE1C PDE5A PDE6H PDZRN4 PEAK1 PENK PGLYRP3 PGM5 PGR PHGR1 PI16 PIEZO2 PIK3C2G PIK3CG PIP PLA2G4D PLAAT5 PLP1 PNMA5 PNMA6E PON3 POU5F2 PPARGC1A PPP1R12B PRAMEF12 PRDM8 PRIMA1 PRKCB PRKG1 PROK1 PROM1 PRR27 PRSS12 PSMA8 PTCHD1 PTGER2 PTGIS PTPRC QRFPR RAB9B RARRES1 RBFOX1 RBFOX3 RBM46 RBMS3 RGS7BP RHAG RHBDL3 RND3 RNF112 RNF157 ROR2 RPE65 RTBDN SACK1B SACK1C SCARA3 SCARA5 SCEL SCGB1A1 SCGB2A2 SCGN SCN1A SCN2B SCN7A SCRT1 SCRT2 SCUBE3 SELE SEMA3A SEMA6D SEMG1 SERPINA4 SERPINA5 SERPINA6 SERPINB11 SERPINB13 SERPINB3 SERPINB4 SERPINB5 SERPINB7 SERTM2 SGCZ SH2D1A SHISAL1 SHISAL2B SLC14A1 SLC16A7 SLC18A2 SLC18A3 SLC1A6 SLC22A31 SLC2A5 SLC38A8 SLC39A2 SLC45A2 SLC46A2 SLC47A1 SLC5A5 SLC5A7 SLC5A8 SLC6A18 SLC6A4 SLC7A14 SLC8A1 SLC9A4 SLCO4C1 SLITRK2 SLITRK3 SMIM21 SMIM22 SMOC1 SMR3B SNAI2 SNCAIP SNCB SOHLH1 SORBS1 SORCS1 SORCS2 SPATS1 SPHKAP SPMIP5 SPOCK3 SPON1 SPRR3 SPZ1 SRD5A2 SRPX STAC STAC2 STARD8 STOX2 SULT6B1 SUPT20HL1 SUPT20HL2 SYCE1L SYNM SYNPO2 SYT10 SYT5 TAAR1 TAC3 TAGAP TBX10 TBX22 TBX4 TBX5 TCL1A TDO2 TENM3 TERB2 TEX19 TEX26 TFF3 TG TGFBR3 TGM4 THRSP THSD7B TIMP3 TLCD3B TLR1 TLR10 TM4SF20 TMEM132C TMEM190 TMEM200B TMEM200C TMEM207 TMEM213 TMEM238 TMEM252 TMEM35A TMLHE TMPRSS11A TNC TNS1 TNS4 TNXB TP63 TPTE TRH TRHDE TRIM29 TRIM31 TRPA1 TRPC3 TRPC4 TRPC5 TRPC6 TSHB TSLP TSPAN11 TSPAN18 UBXN10 UGT2B10 UGT2B11 UGT2B28 UGT3A1 UNC13A UNC5A UPK1B VCL VIT VSTM2L VSTM4 VTCN1 VWA5A WFDC5 XCR1 XKR5 XPNPEP2 ZDHHC22 ZEB2 ZNF154 ZNF185 ZNF366 ZNF536 ZNF728 ZNF804A
